Paper: PMC9440574
Source: Rummagene, which extracts columns of genes from supplementary tables. Genes are given as human symbols even where the study used another organism, and not in the table's order.

Column: 12896_2022_756_MOESM1_ESM.docx-0-Gene
Caption: Synthesis System (Invitrogen). RT-PCR was conducted using PAX6, SYP, and GAPDH primers (Additional file **1**)  Additional file 1: Table S1. List of primers used for research
Genes (6): ELAVL4, CNTNAP2, SYP, FOXP2, PAX6, GAPDH
